Paper: PMC11662797 (part 1 of 2)
Source: Rummagene, which extracts columns of genes from supplementary tables. Genes are given as human symbols even where the study used another organism, and not in the table's order.

Column: 12967_2024_Article_5925.nxml-Table_1-Gene; 12967_2024_Article_5925.nxml-Table_1-Symbol
Genes (33): ACTA2, ACTR1B, ATP2A1, B3GNT2, BACH2, CCDC116, COL7A1, DAG1, EIF3CL, GPX1, ILRUN, INKA1, ITCH, ITGB3, PPT2, PROCR, PSMB9, RBM6, SBK1, SCNN1A, SETD1A, SGF29, SH2B1, SH2B3, STAMBPL1, STX4, SULT1A2, TNFRSF1A, TUFM, UBA7, UBE2E3, UBE2L3, XPO6

Column: 12967_2024_Article_5925.nxml-Table_2-Protein
Genes (9): AIF1, APOM, B3GNT2, ERAP1, FCGR2A, FCGR2B, IL12B, TNFRSF1A, TNXB

Column: 12967_2024_5925_MOESM1_ESM.xlsx-Supplementary_Table_S2-Unnamed_1
Genes (422): ABCC8, ABLIM2, ACADS, ACSS2, ACTR1A, ACTR2, ADAM15, ADAMTS7, ADCY3, AHRR, ALDH2, ALOX5, AMIGO3, AMZ1, ANK1, ANK3, ANKS1A, AP1M2, APEH, APLNR, APOBR, ARHGAP22, ARHGEF25, ARPC2, ASPHD1, ATP2A1, ATXN1, ATXN2L, AVIL, B3GALT6, BACH2, BAD, BAK1, BAZ1A, BCAR3, BCL11A, BCL7C, BLK, BLTP3A, BPIFA1, BPIFA2, BSN, C1QTNF6, C1orf52, C3orf62, C8orf58, CACNA1S, CACNA2D4, CALHM2, CAPSL, CARD9, CAST, CBLL1, CCAR2, CCDC116, CCDC51, CCDC88B, CCDC88C, CCR5, CD27, CD300LG, CD46, CD86, CDH1, CDIPT, CDK4, CENPE, CHRNB4, CIMIP2B, CISD2, CLDN23, CLN3, CLTC, CNNM2, COBL, COL11A2, COL18A1, COPA, COPB1, COX7B2, CPLX1, CPTP, CR1L, CSF2RB, CSF3, CSGALNACT1, CTBP1, CTDSP2, CTF1, CTLA4, CX3CR1, CXCR2, CYP19A1, CYP4V2, DAB2IP, DDAH1, DEF6, DEF8, DEFB136, DEMA1, DENND2B, DEXI, DGKD, DGKQ, DHCR7, DHRS3, DMPK, DNAAF4, DNMT3A, DOC2A, DR1, DRC4, DSE, DYNC1I2, EFNA4, ELMO1, ENTR1, EPX, ERAP1, ESPN, ETS1, ETS2, ETV2, FAM167A, FBXL19, FBXO21, FCAMR, FCGR2A, FCMR, FCRLA, FCRLB, FDFT1, FGFR4, FIMP1, FKRP, FLRT1, FNTB, FRAT1, FSTL4, GABBR1, GATA4, GATAD2A, GFI1, GGT7, GIMAP4, GMPPB, GNA12, GNAT1, GNRH2, GPR137, GPR18, GPR35, GPSM1, GPX1, GPX4, GPX5, GRM4, GSDMA, H1-2, HAAO, HAPLN4, HAUS5, HEATR3, HLA-A, HLA-DPA1, HLA-DPB1, HLA-DQB1, HLA-DQB2, HLCS, HOXA1, HOXA2, HOXA3, HSD3B7, HSPB6, ICAM5, IDUA, IFNLR1, IKZF1, IL27, IL33R, INKA1, INO80E, IP6K1, IRF2BPL, IRF4, IRGM, ITGAX, ITLN1, JADE2, JAK2, KAT5, KAT8, KCNJ11, KCNMA1, KCNN3, KDM4A, KIF21B, KMT2A, KRTAP5-9, LCT, LMNTD2, LPP, LRCH1, LTBP3, LTBR, LTF, LYPD5, MACROD1, MAP4K4, MARVELD3, MICAL1, MKS1, MMEL1, MMP16, MOG, MON1A, MPZ, MRPS26, MS4A10, MSRA, MST1R, MTERF2, MUC12, MVP, MXRA8, NADK, NADSYN1, NCAPD2, NCK2, NCKIPSD, NCSTN, NFE2L1, NFKB1, NKX2-3, NMNAT2, NOD2, NOS2, NT5C2, NTM, NUPR1, OBSCN, OPCML, OR10A5, OR2C3, OS9, OTUD3, P4HA2, P4HA3, PACSIN1, PARD6G, PARK7, PDE1C, PDGFB, PDLIM2, PDLIM4, PFKFB3, PHLDB3, PIGR, PIGU, PLCH2, PLCL2, PLEKHG5, PLXNB1, PMPCA, POLR1H, PPP1R12C, PRAG1, PREX1, PRKAR2A, PRKCB, PRM2, PROSER3, PRR15L, PRSS16, PRSS55, PSENEN, PTK7, PUSL1, RAD51C, RASGRP1, RASSF5, RBM42, RBM43, RBM5, RBM6, RFX4, RGL2, RGS14, RIF1, RNF123, RNF39, RP1L1, RPL37, RPS18, RPS26, RPS6KA4, RRAS2, RRM1, RRP12, RUNX3, RUSC2, S100B, SBK1, SCGB1C1, SCN4B, SCNN1A, SCO2, SCYL3, SDF4, SERPINA9, SETD1A, SH2B1, SH2B3, SH3PXD2A, SIRPB2, SKAP2, SLC11A1, SLC19A1, SLC26A1, SLC26A6, SLC2A2, SLC38A3, SLC41A3, SLC50A1, SLC9A3, SLC9A4, SLC9B1, SMIM29, SMIM3, SNAPC4, SNPH, SNRPC, SOCS1, SP140, SPDEF, SPEF2, SPPL3, SRCAP, SRGAP2, STIM1, STRN4, STX1B, STX4, SUFU, SULT1A1, SULT1A2, SYNGAP1, SYNGR1, TANGO6, TAPBP, TBCB, TBKBP1, TBX15, TCF7, TEX14, TLCD3B, TMEM131, TMEM175, TMEM263, TMEM39A, TMEM52, TMEM9B, TMPRSS3, TNFRSF18, TNFRSF1A, TNFRSF25, TNFSF8, TP53INP2, TRAF3IP2, TRIM10, TRIM15, TRIM31, TRIM40, TRIM71, TRIM8, TSC22D1, TSSK6, TTLL10, TUFM, TYMP, U2AF1L4, UBA7, UBAC2, UBE2D3, UBE2E3, UBE2I, UBE2J2, UBE2L3, UBLCP1, UGT3A1, UHRF1, UNC119B, UPK1A, USP34, USP4, UTP23, UTP4, VAMP1, VAMP3, VARS2, VMP1, VPS52, WDR6, XKR6, YJEFN3, YPEL2, YPEL3, ZAP70, ZBTB32, ZCCHC24, ZFP57, ZMIZ1, ZNF155, ZNF18, ZNF274, ZNF438, ZNF544, ZNF579, ZNF646, ZNF668, ZNF79, ZSCAN1

Column: 12967_2024_5925_MOESM1_ESM.xlsx-Supplementary_Table_S3-Unnamed_1
Genes (1743): AADACL4, AANAT, ABCC4, ABCD4, ABCF2, ABHD2, ABLIM1, ABO, ABTB3, ACACB, ACADS, ACADSB, ACAP3, ACE, ACOT2, ACOT4, ACOT6, ACOX3, ACSF3, ACTA2, ACTB, ACTR8, ADAM12, ADAM19, ADAMTS10, ADAMTS14, ADAMTS16, ADAMTS17, ADAMTS18, ADAMTS2, ADAMTS6, ADAMTS9, ADAP1, ADAR, ADARB2, ADCY3, ADCY7, ADGRA2, ADGRB1, ADGRD1, ADGRG1, ADH1A, ADH4, ADH5, ADRA2C, ADSS1, AFAP1, AGAP2, AGBL1, AGBL3, AGBL5, AGPAT4, AGXT, AHRR, AJAP1, AKAP10, AKAP12, AKR1E2, AKT1, AKT3, ALDH5A1, ALKBH2, ALKBH4, ALOX5AP, ALPG, ALPL, ALX4, AMZ1, ANAPC13, ANGPT4, ANK1, ANK3, ANKEF1, ANKLE2, ANKRD13D, ANKRD53, ANKS1B, ANKS3, ANO1, ANO9, ANTXR2, ANXA11, AP1AR, AP1M1, AP3D1, APCDD1, APOB, APOBR, APOLD1, ARAP1, ARFGEF3, ARHGAP12, ARHGAP18, ARHGAP22, ARHGAP27, ARHGAP8, ARHGEF10, ARHGEF18, ARHGEF26, ARHGEF3, ARHGEF4, ARK2N, ARL6IP1, ARMC12, ARMS2, ARNT2, ARPC4, ARRB2, ARSJ, ARSK, ARV1, ASB16, ASPHD2, ASTL, ATAD3B, ATE1, ATF3, ATF6, ATG13, ATG16L1, ATIC, ATOH7, ATP11A, ATP13A5, ATP2A1, ATP2C2, ATP5F1A, ATP6V1B2, ATP9A, ATXN1, ATXN2L, ATXN7L1, AXIN1, B3GALT1, B3GNT3, B3GNT4, B4GALNT1, BAD, BAHCC1, BAHD1, BAIAP2, BAIAP3, BANF1, BANP, BBS1, BCAR3, BCAS3, BCL2, BCL2L15, BCL3, BDH2, BFSP2, BIN1, BIRC6, BMP6, BNC2, BOLL, BORCS5, BRD2, BRD3, BRDT, BRF1, BRI3BP, BRSK2, BTBD19, BTBD7, BTG2, BZW2, C10orf90, C12orf56, C1QTNF8, C1orf21, C2orf76, C2orf81, C4BPA, C4orf50, C6orf47, C7orf57, CA12, CA3, CAB39, CACHD1, CACNA1C, CACNA1D, CACNB1, CACNG8, CADM4, CALML6, CAMK2B, CAMSAP3, CAMTA1, CAPG, CAPN1, CAPN15, CAPZB, CARNS1, CASP7, CASQ1, CAST, CATSPER1, CCDC116, CCDC127, CCDC146, CCDC152, CCDC154, CCDC183, CCDC28B, CCDC62, CCDC85C, CCL1, CCL5, CCN4, CCNA1, CCND1, CCNO, CCNT2, CCNYL1, CCR10, CCR5, CD151, CD164L2, CD200R1, CD302, CD7, CDA, CDC16, CDC42BPB, CDC50B, CDC73, CDCA4, CDH1, CDH13, CDH15, CDH4, CDK13, CDK2AP1, CDK4, CDK6, CDKN1A, CDKN1C, CDS1, CELSR1, CENPE, CEP164, CEP63, CEP72, CERS2, CERS6, CFAP100, CFAP126, CFAP161, CGAS, CGREF1, CHAMP1, CHMP2A, CHORDC1, CHRNA4, CHRNG, CHST12, CIB2, CIMAP1B, CIMAP1C, CIMIP4, CISD2, CITED4, CLBA1, CLCN7, CLDN15, CLDN5, CLEC4G, CLIP2, CLIP3, CLK4, CLMB, CLN3, CLN8, CLPTM1L, CLSTN2, CLTC, CLTCL1, CLYBL, CMBL, CMIP, CNGA3, CNIH2, CNN1, CNPY1, CNPY3, CNR2, CNRIP1, CNTN4, CNTN6, CNTNAP1, COASY, COG2, COG3, COG6, COL11A2, COL18A1, COL23A1, COL27A1, COL4A1, COL4A2, COL5A1, COL6A1, COL8A1, COPS5, COQ6, CORO1C, COTL1, COX6B2, COX7A1, COXFA4, CPLANE1, CPNE9, CPQ, CPSF4L, CPTP, CR2, CRACDL, CRAMP1, CRBN, CRCT1, CRIP2, CRIPTO, CRISPLD2, CRPPA, CSMD1, CSMD3, CSNK2B, CSPG4, CSPP1, CSRP1, CST6, CST7, CTBP1, CTBP2, CTDP1, CTDSP2, CTNNA2, CTNS, CTPS1, CTSD, CTSF, CTSK, CTSS, CUTA, CUX1, CYB5A, CYB5D1, CYB5R3, CYBA, CYGB, CYP21A2, CYP26B1, CYP26C1, CYP4F2, CYP51A1, CZIB, DAAM2, DAGLA, DBI, DCAF16, DCPS, DCTD, DCTN1, DDO, DDR1, DDRGK1, DDX25, DECR1, DEFA4, DEFB1, DEFB132, DEGS2, DEMA1, DENND3, DEPP1, DESI2, DGKH, DGKI, DHFR, DHRS12, DHX40, DIP2A, DIPK1A, DIPK1B, DIXDC1, DKK1, DLC1, DLGAP5, DLK1, DLL3, DMTN, DNA2, DNAAF8, DNAH11, DNAH8, DNAJA4, DNAJB6, DNMBP, DNMT3A, DNTTIP1, DOC2A, DOCK6, DOT1L, DPP6, DPP8, DRC4, DRC7, DSCAML1, DSCC1, DSP, DTNB, DVL1, DXO, DYNAP, EBF2, EBF3, ECE1, ECSIT, EDNRA, EEF1A2, EEF1D, EFCAB12, EFCAB13, EFEMP2, EFHB, EFHD1, EFR3B, EHD1, EHMT2, EIF1AD, EIF2AK1, EIF2B5, EIPR1, ELMO1, ELMOD3, ELOA, ELOF1, ELOVL2, EMC8, EMID1, EMILIN1, EML2, EML6, EMSY, EPHA4, EPHA8, EPS15, ERAP1, ERC2, ERG, ERI2, ERICH1, ESF1, ESRRB, ETS1, ETV7, EVA1A, EVI5L, EXOC2, EXT2, EXTL2, F13A1, FAM120A, FAM120AOS, FAM161B, FAM170A, FAM174B, FAM177B, FAM180B, FAM184B, FAM193B, FAM20C, FAM216B, FAM222A, FAM53B, FAM78A, FAM78B, FAM81B, FAM89A, FARP1, FAS, FAXC, FBLIM1, FBLN7, FBN2, FBXL12, FBXL16, FBXL18, FBXO34, FBXO42, FCHO1, FER1L6, FGF23, FGFR1, FGFR2, FGFRL1, FGL2, FHIP1A, FHIP2A, FHIP2B, FIS1, FITM2, FKBP2, FKRP, FLI1, FLNC, FLOT1, FLT1, FMN1, FMNL1, FMNL2, FNDC5, FOSL2, FOXF1, FOXK1, FOXK2, FOXN3, FOXN4, FOXP2, FRAS1, FREM2, FRMD4A, FRRS1, FSCN1, FSTL3, FSTL4, FUCA1, FYN, FZD5, GABBR1, GABRA2, GABRB3, GABRG3, GAD1, GALM, GALNT2, GALNT8, GAP43, GAREM2, GARIN5B, GARIN6, GAS2L2, GASK1A, GBE1, GCAT, GCFC2, GCM1, GDNF, GFI1, GFI1B, GFM1, GFUS, GHITM, GIPC2, GIPR, GJA5, GLIS1, GLIS3, GLO1, GLRX5, GLTP, GNAS, GNL1, GNRHR, GOLM2, GP5, GPANK1, GPC1, GPC5, GPC6, GPIHBP1, GPLD1, GPR132, GPR137, GPR18, GPRC5C, GPRIN1, GPSM3, GPX4, GPX6, GRAMD4, GRID1, GRID2IP, GRIK4, GRIN1, GRIN3B, GRK5, GRK7, GRM4, GSC2, GSDMB, GSDME, GSE1, GTF2H4, GTF3C5, GXYLT2, GZMK, H1-8, H2AC13, H2AJ, H2BC13, H4C6, H6PD, HABP4, HACD3, HAL, HAO2, HAS3, HAUS1, HAUS6, HBM, HCAR2, HCK, HCN2, HCN4, HDAC4, HDAC7, HDHD3, HDLBP, HECTD3, HEG1, HELZ, HFE, HGFAC, HHEX, HHLA2, HIGD1C, HINT1, HIP1R, HK2, HLA-A, HLA-C, HLA-DMB, HLA-DOA, HLA-DPA1, HLA-DPB1, HLA-E, HLA-F, HLCS, HLX, HMGA1, HMGCL, HMGN4, HMHB1, HNRNPAB, HOMEZ, HORMAD1, HOXA11, HOXB5, HP1BP3, HPR, HR, HROB, HS3ST3B1, HSBP1L1, HSD17B12, HSD17B8, HSPA1A, HSPA1L, HSPA9, HSPBAP1, HTR1E, HTR3C, HTRA1, ICA1, IER3, IFI27, IFI27L2, IFITM1, IFITM2, IFT140, IGF1R, IGF2BP2, IGFBP2, IGFBP6, IGFL3, IGHMBP2, IKZF1, IKZF5, IL11, IL12RB1, IL17RC, IL27, IMMT, INPP4A, INPP4B, INPP5A, INSC, INTS11, IQCC, IQCN, IQGAP3, IQSEC3, ISG20, ISX, ITGA2, ITGB3, ITGB7, ITIH5, ITPA, ITPR3, JAG2, JAK1, JAK2, JAM3, JARID2, JPH2, JPH3, JSRP1, JUND, KALRN, KANK4, KAT5, KBTBD11, KCNA2, KCNA3, KCNA6, KCNB1, KCNG2, KCNH2, KCNIP1, KCNIP3, KCNIP4, KCNK10, KCNK5, KCNMA1, KCNN1, KCNN3, KCNQ2, KCNQ4, KDELR1, KDM2B, KHK, KIAA0408, KIAA0930, KIAA1549, KIF11, KIF13A, KIF17, KIF1A, KIF21B, KIF26B, KIF3C, KIF5B, KIF7, KIRREL3, KLF10, KLF16, KLF5, KLF6, KLF7, KLHDC8A, KLHL3, KLHL8, KNDC1, KRAS, KRT40, KRT72, KRT80, KRT83, KRT86, KRTAP10-1, KRTAP3-3, KSR1, KY, L3MBTL3, LAD1, LAMA4, LAMC1, LAMC2, LARP1B, LARP6, LATS2, LBX2, LCN15, LCN6, LCN8, LCORL, LDHAL6A, LDLRAD3, LDLRAD4, LETMD1, LFNG, LGALS9, LGI3, LHFPL2, LHFPL7, LHPP, LHX8, LILRA4, LIMCH1, LIN54, LIN9, LINGO3, LIPT2, LMF1, LMF2, LMO2, LMOD3, LMTK3, LMX1B, LPAR3, LPCAT1, LPIN1, LPO, LPP, LRATD2, LRCH1, LRFN1, LRFN2, LRGUK, LRMDA, LRP1, LRP3, LRPAP1, LRRC14B, LRRC2, LRRC20, LRRC43, LRRC47, LRRC49, LRRC8C, LRRN1, LRTOMT, LRWD1, LSM14A, LTB, LTBR, LTK, LXN, LY6G5C, LY6G6D, LZTS1, MAB21L4, MACO1, MAEA, MAG, MAGI2, MAML2, MAML3, MAN2B1, MAP1S, MAP3K14, MAPK11, MAPKAPK3, MAPKBP1, MARK3, MAST4, MB21D2, MBP, MC5R, MCF2L, MCHR2, MCL1, MCRIP2, MDC1, ME2, MEAF6, MEAK7, MEF2D, MEGF11, MEGF6, MEI1, MEOX2, MESP1, MESP2, MEST, MET, METRNL, METTL26, MGAT3, MGMT, MGRN1, MIA3, MICA, MICAL2, MIPOL1, MKLN1, MKNK2, MLN, MOG, MOGS, MOV10, MPDZ, MPIG6B, MPPED1, MPZ, MRGPRF, MRGPRG, MROH6, MRPL15, MRPL21, MRPL28, MRPS18B, MRPS26, MRPS5, MSH3, MSI2, MTA1, MTARC1, MTCH1, MTCL1, MTCL3, MTERF4, MTRFR, MTURN, MUC1, MUS81, MVD, MXD3, MXD4, MXRA8, MYBPC1, MYBPC2, MYO18A, MYO9A, MYOM2, MYOM3, MYPN, MYPOP, MYRF, MYT1L, MZF1, MZT2A, NAA38, NAA60, NAT16, NAV2, NCAPD3, NCEH1, NCK2, NCOR2, NCS1, NDFIP1, NDUFAF5, NEB, NECTIN1, NEDD1, NEDD4, NEK9, NELFA, NELL2, NEU1, NEURL4, NEUROD6, NFASC, NFATC1, NFE2L3, NFKB1, NFYA, NGEF, NHERF2, NHLH2, NHLRC4, NHSL3, NID2, NINJ2, NIPAL1, NIPAL2, NIPSNAP3B, NKAIN3, NKX2-3, NKX2-6, NKX6-3, NLRC3, NLRP14, NMNAT2, NMT1, NODAL, NOL4L, NOP14, NOS2, NOS3, NOTCH1, NOTCH4, NOX4, NPC1, NPFFR2, NPHP4, NPR3, NPW, NR1I2, NR2F6, NR4A1, NR5A2, NRAP, NRBP2, NRF1, NRP2, NRSN1, NSMCE1, NTM, NTNG2, NUCB2, NUMA1, NUP155, NUPR1, NXN, NXPH3, NXPH4, NYNRIN, OAZ1, OCA2, OCEL1, ODAPH, OLFM3, OR14C36, OR2AG1, OR2AG2, OR2B2, OR51A7, OR7D2, OR8B8, OR9A2, ORAI2, ORMDL3, OSBPL5, OSCP1, OSGIN2, OTUD7A, OVGP1, OVOL1, OXER1, P2RX2, P2RX5, PACRG, PACS1, PADI1, PADI2, PADI3, PAFAH1B2, PALM, PAOX, PAPOLG, PARP14, PASK, PAX8, PBOV1, PBX1, PCBP3, PCDH1, PCDH15, PCDHA1, PCDHA10, PCDHA11, PCDHA12, PCDHA13, PCDHA2, PCDHA3, PCDHA4, PCDHA5, PCDHA6, PCDHA7, PCDHA8, PCDHA9, PCDHAC1, PCDHAC2, PCDHGA1, PCDHGA2, PCDHGA3, PCDHGA4, PCDHGA5, PCDHGA6, PCDHGB1, PCDHGB2, PCDHGB3, PCNT, PCNX1, PCTP, PCYOX1, PDCD6, PDE1B, PDE2A, PDE3A, PDE4A, PDE4C, PDE6B, PDE6G, PDE6H, PDGFD, PEAK3, PEG3, PELI2, PELI3, PELP1, PFKP, PGAM5, PGAP4, PGAP6, PHLDB3, PI16, PIEZO1, PIEZO2, PIGP, PIGQ, PIP4K2A, PIWIL2, PKNOX2, PKP3, PLCL2, PLD3, PLEK, PLEK2, PLEKHG2, PLEKHG4B, PLEKHG6, PLLP, PLPP1, PLPP7, PLXNB2, PNP, PNPLA6, PODN, POLDIP3, POLE, POLI, POLR1A, POLR2L, POLR3K, POLRMT, POM121L2, POR, POU5F1, POU6F1, PPARG, PPFIA1, PPFIBP1, PPHLN1, PPM1B, PPP1CA, PPP1R10, PPP1R11, PPP1R18, PPP1R21, PPP2R2B, PPP4R4, PRCD, PRCP, PRDM11, PRDM13, PRDM16, PRDM2, PRDM6, PRDM8, PRF1, PRKAG2, PRKCH, PRKCZ, PRKG1, PRKRIP1, PRMT2, PRMT7, PROX2, PRPH2, PRR15, PRR16, PRR3, PRR35, PRR5-ARHGAP8, PRR5L, PRRC2A, PRSS12, PRSS16, PRSS23, PRUNE2, PRX, PSAPL1, PSD3, PSMC3, PSMD6, PSMG1, PSPN, PTCD3, PTDSS2, PTGDR, PTGER1, PTGER4, PTGES, PTGR1, PTGR2, PTGR3, PTHLH, PTK6, PTP4A3, PTPN14, PTPN20, PTPRG, PTPRJ, PTPRK, PTPRN2, PTPRS, PTPRZ1, PUM1, PUS3, QRICH2, QTGAL, RAB11FIP5, RAB17, RAB27A, RAB40B, RAB40C, RAB5B, RAC1, RAC2, RADIL, RAI1, RALGDS, RALGPS1, RAP1GAP2, RAPGEF2, RAPGEF4, RAPGEF6, RARA, RARG, RARRES1, RASA3, RASD1, RASGEF1C, RASGRF1, RASSF4, RASSF5, RBFOX1, RBM12B, RBM20, RBM23, RBM33, RCAN1, RCVRN, RDM1, REEP3, REEP4, REG3G, REPS1, RERG, REV1, REXO1, RGS12, RHOBTB2, RHOT2, RHPN1, RIF1, RILPL2, RIMS3, RIN1, RIN2, RING1, RIPK2, RIPOR2, RMDN2, RNASE11, RNASE12, RNASE7, RNF13, RNF130, RNF166, RNF20, RNF216, RNF39, RPA3, RPAP1, RPL5, RPS18, RPS19, RPS26, RPS6KA2, RPS6KA4, RPS6KL1, RPS9, RPTOR, RRAGA, RTEL1, RTKN, RTP3, RUNX1, RUNX3, RUSC2, S100A9, SAC3D1, SACK1A, SACK1H, SALL4, SARDH, SATB1, SAXO1, SBK1, SCD5, SCGB1A1, SCGB2A2, SCGN, SCNN1A, SCO2, SCUBE2, SCUBE3, SDC3, SDCCAG8, SDE2, SDHA, SEC14L5, SELENOK, SEMA3E, SEMA5B, SEMA6B, SEMA6D, SENP5, SENP8, SEPTIN9, SERHL2, SERPINB6, SERPINE1, SERTM1, SETDB1, SFMBT2, SFRP1, SFTA2, SFXN5, SGCD, SGF29, SH2B1, SH2B2, SH2D4A, SH2D4B, SH2D5, SH3BP2, SH3BP4, SH3TC1, SHANK1, SHANK2, SHC2, SHCBP1L, SHISAL2B, SIGIRR, SIGLEC10, SIGLEC12, SIM2, SIPA1, SIRPA, SIRPB2, SIX2, SKI, SKIC3, SLAMF1, SLC12A7, SLC12A8, SLC14A1, SLC17A9, SLC1A2, SLC1A7, SLC22A17, SLC24A4, SLC25A1, SLC25A13, SLC25A16, SLC25A17, SLC25A25, SLC25A47, SLC26A8, SLC29A2, SLC30A7, SLC31A2, SLC35B3, SLC35B4, SLC38A10, SLC39A12, SLC39A13, SLC44A3, SLC44A4, SLC45A4, SLC49A4, SLC4A11, SLC50A1, SLC52A3, SLC66A2, SLC6A1, SLC6A12, SLC71A1, SLC7A10, SLC9A3, SLC9A4, SLC9B1, SLIT3, SMAD1, SMAD4, SMAGP, SMARCB1, SMG1, SMOC2, SMYD3, SNAP47, SNAPC4, SNCB, SND1, SNIP1, SNORC, SNPH, SNRNP25, SNRPD1, SNRPF, SNRPG, SNX32, SOAT2, SORBS3, SORCS2, SOSTDC1, SP5, SPACA7, SPAG1, SPATA13, SPATA18, SPATA21, SPATA22, SPC24, SPDEF, SPECC1, SPEG, SPHKAP, SPI1, SPIB, SPINT3, SPINT4, SPOP, SPP1, SPPL2B, SPRYD3, SPTBN1, SPTBN4, SPTBN5, SRCAP, SRD5A1, SS18, SSC4D, SSH3, SSTR3, ST18, ST6GALNAC2, ST7, ST8SIA2, STARD10, STAT3, STAT5A, STAT5B, STK10, STMN3, STON1-GTF2A1L, STRN4, STUB1, STUM, STX7, STXBP2, STXBP3, SULF1, SULF2, SULT1A1, SULT1A2, SULT4A1, SULT6B1, SUN3, SUOX, SURF4, SYCE3, SYNGR1, SYNPO, SYPL1, SZRD1, TAB1, TACC2, TACC3, TACR1, TADA3, TAF1A, TAFA2, TAFA5, TAGLN, TANGO6, TAOK3, TAP1, TAPBP, TAS1R3, TAS2R16, TASOR, TBC1D16, TBC1D23, TBC1D3C, TBC1D3H, TBC1D4, TBCB, TBKBP1, TBX15, TBX21, TCEA2, TCF19, TCF21, TCIRG1, TCP11, TCTN1, TEAD1, TEAD4, TECPR2, TEKT3, TENM2, TERT, TEX14, TEX29, TFDP1, TGFBR3, THAP10, THAP4, THBS2, THRA, THSD4, THSD7A, THUMPD1, THY1, TIGD3, TIMD4, TIMM50, TIRAP, TJP2, TKT, TLE1, TLE2, TLE5, TM4SF5, TM7SF2, TMC5, TMC6, TMC8, TMED10, TMEM100, TMEM129, TMEM132C, TMEM132D, TMEM150C, TMEM151A, TMEM170B, TMEM204, TMEM216, TMEM229B, TMEM259, TMEM26, TMEM39A, TMEM39B, TMEM51, TMEM67, TMEM9, TMPRSS12, TMPRSS3, TMPRSS6, TMT1A, TNFAIP8, TNFRSF13B, TNFRSF1A, TNFSF9, TNIK, TNNC2, TNNI2, TNXB, TOMM5, TOX2, TP73, TPO, TPST2, TPT1, TRAK1, TRAPPC5, TRAPPC8, TREML2, TRIL, TRIM10, TRIM11, TRIM15, TRIM16, TRIM26, TRIM27, TRIM31, TRIM39, TRIM40, TRIM42, TRMT9B, TRNT1, TRPV2, TRPV3, TSEN34, TSKU, TSNARE1, TSNAX, TSPAN10, TSPAN14, TSPAN2, TSPAN4, TSPAN9, TSPEAR, TTC13, TTC3, TTC33, TTC39A, TTN, TUBA3E, TUFM, TUFT1, TXNDC15, TXNRD1, TYMP, TYRO3, UBAC2, UBD, UBE2C, UBE2D3, UBE2L3, UBE2M, UBP1, UBR2, UBR7, UBTF, UBXN6, UCKL1, UGT1A1, UGT1A10, UGT1A3, UGT1A4, UGT1A5, UGT1A6, UGT1A7, UGT1A8, UGT1A9, ULK1, ULK4, UMPS, UNC13A, UNC13C, UNC50, UNC5CL, UNC79, UNC93B1, UNKL, UPP1, UQCC4, USP24, USP36, USP44, UVSSA, UXS1, VARS1, VARS2, VASH2, VCAN, VPS26B, VPS53, VPS54, VPS8, VSX1, VSX2, VWA3B, VWA7, VWF, WARS1, WDFY2, WDR1, WDR20, WDR25, WDR37, WDR90, WDR93, WFDC3, WFDC6, WFIKKN1, WHAMM, WHR1, WNK2, WNT2B, WRNIP1, WSB2, WWTR1, XAB2, XKR6, YKT6, YLPM1, YPEL2, YWHAG, ZAN, ZAP70, ZBTB12, ZBTB22, ZBTB42, ZC2HC1C, ZC3H3, ZC3HAV1L, ZCRB1, ZDHHC24, ZFAT, ZFP28, ZFP36L1, ZFP57, ZFP64, ZFPM1, ZFYVE28, ZIM2, ZIM3, ZMIZ1, ZMYND15, ZNF148, ZNF175, ZNF205, ZNF214, ZNF23, ZNF230, ZNF25, ZNF264, ZNF266, ZNF287, ZNF302, ZNF311, ZNF365, ZNF367, ZNF385D, ZNF391, ZNF48, ZNF487, ZNF500, ZNF512B, ZNF514, ZNF559, ZNF562, ZNF598, ZNF606, ZNF638, ZNF653, ZNF665, ZNF680, ZNF771, ZNF804B, ZNF808, ZNF875, ZNF878, ZNF880, ZNHIT1, ZNRD2, ZP3, ZSCAN12, ZSCAN31, ZSCAN9

Column: 12967_2024_5925_MOESM1_ESM.xlsx-Supplementary_Table_S4-Unnamed_1
Genes (1166): AANAT, ABCB10, ABCB9, ABCG2, ABLIM1, ABR, ACACA, ACACB, ACADSB, ACOT11, ACOX2, ACSF3, ACSS2, ACTA2, ADAM12, ADAMTS12, ADAMTS13, ADAMTS14, ADAMTS17, ADAMTS18, ADAMTS7, ADAMTSL1, ADAMTSL2, ADAP1, ADARB2, ADCY3, ADCY9, ADGRD1, ADGRL4, ADH1A, ADH5, ADH6, AFF1, AGAP2, AGAP3, AGPAT1, AGTRAP, AHSA1, AHSG, AIFM2, AIRE, AKAP11, AKAP13, AKR1B1, AKR1C4, ALDH1L1, ALK, ALPG, ANAPC2, ANK1, ANKH, ANKRD11, ANKRD28, ANKRD33B, ANKS1B, ANO7, ANTKMT, ANXA11, ANXA2, AOAH, AP2A1, AP2A2, AP3D1, APLNR, APOA1, APOBR, AQP1, ARAP1, ARAP3, ARHGAP22, ARHGAP26, ARHGEF10, ARHGEF17, ARHGEF28, ARL6IP4, ARMC9, ARRB1, ARRDC3, ART5, ASAP1, ASCL1, ASCL2, ATF3, ATF7, ATG9B, ATOH1, ATP10A, ATP1B2, ATP2A1, ATP2B2, ATP5MC2, ATP8A2, ATP8B2, AURKC, B3GAT1, B3GAT2, B4GALNT1, B4GALNT3, BACH2, BANF2, BANK1, BANP, BARD1, BBS1, BCAR1, BCAT1, BCL11B, BEST3, BHLHE41, BICC1, BID, BMF, BNC2, BOLL, BORCS5, BRCA2, BRD2, BRDT, BRPF3, BSX, BTN1A1, BTNL2, C11orf21, C14orf132, C1orf105, C1orf174, C1orf21, C22orf39, C2orf69, C5orf52, C6orf47, CACFD1, CACNA1C, CACNA1E, CACTIN, CAMK1D, CAMK2G, CAMTA1, CAPG, CAPN2, CAPN5, CAPZB, CARD14, CARD6, CARMIL2, CASR, CAST, CCDC144A, CCDC148, CCDC15, CCDC175, CCDC183, CCDC185, CCDC57, CCDC61, CCDC7, CCDC88C, CCK, CD101, CD1D, CD300LD, CD3E, CD3G, CD81, CD9, CDC40, CDC42BPA, CDCP2, CDH13, CDHR5, CDK2AP1, CDK4, CDK5R1, CDKN1C, CDYL, CEACAM7, CELF2, CENPA, CERK, CERS6, CFAP74, CFDP1, CH25H, CHCHD1, CHCHD3, CHCHD4, CHDH, CHERP, CHID1, CHLSN, CHN2, CHRM3, CHRNA10, CHRNA2, CHRNA3, CHRNB4, CHST4, CHST6, CIAO3, CLCNKA, CLDN14, CLEC14A, CLEC1A, CLIC1, CLN3, CLN5, CLPS, CNDP2, CNOT4, CNTNAP2, COL24A1, COL4A2, COLQ, COQ3, COQ8A, CORO1A, COX14, COX19, COX7B2, CPA2, CPA5, CPEB4, CPLX1, CPLX2, CREB3L3, CREB5, CRISPLD2, CRTC3, CRY2, CRYGB, CRYL1, CSGALNACT1, CSK, CSMD1, CSMD2, CSNK1G3, CTDP1, CTDSP2, CTSB, CTSF, CUX1, CXCR1, CXCR6, CYBRD1, CYFIP1, CYFIP2, CYP27C1, CYP2F1, CYP2U1, CYP2W1, CYP4F11, CYYR1, DBH, DCAF5, DCAKD, DCBLD1, DCHS1, DCXR, DDAH2, DDIT4, DDIT4L, DDO, DDX43, DEAF1, DEFA6, DEFB1, DENND3, DEPDC7, DEUP1, DGKH, DHRS11, DHRS3, DHRS7, DHRS7C, DHX35, DIP2B, DKK2, DLC1, DMKN, DNAH10, DNAH17, DNAH5, DNAJB6, DNASE1L2, DOC2A, DOCK2, DOCK4, DOCK8, DOK7, DPH1, DPP3, DPYSL3, DPYSL5, DRAXIN, DRC3, DSCAML1, DTHD1, DUSP1, DYDC1, DYDC2, DYNC2I1, DYNLT5, DYSF, EBF1, EBF2, ECE2, EEF1AKMT3, EEPD1, EFCAB13, EFCC1, EFNA1, EGF, EHMT1, EIF3E, EIF3K, EIF4A3, ELMOD3, ELOVL5, EML3, EMP3, EMX1, ENPP4, ENTPD1, ENTPD6, EOMES, EPHX2, EPS15L1, EPS8L2, ERAP1, ERBB4, ERCC6, ERGIC1, ERICH3, ERMP1, EVI5L, EVPLL, EXOC7, FAAP100, FAM107A, FAM107B, FAM124B, FAM151A, FAM163A, FAM170B, FAM219B, FAM50B, FAM53A, FAM8A1, FANCA, FAS, FASN, FAT2, FBXL16, FBXL22, FBXO17, FGF19, FGFRL1, FHAD1, FHIT, FIP1L1, FKBP5, FKRP, FLRT2, FLT1, FN3KRP, FNDC1, FNDC4, FOXA1, FOXK2, FOXN1, FOXN4, FPR3, FRAS1, FRK, FSCN2, FURIN, FYCO1, GAA, GABARAPL1, GABBR1, GAD1, GALNT10, GALNT17, GALNT2, GALNT6, GALP, GANAB, GAPDH, GAREM2, GASK1A, GBE1, GBP5, GCFC2, GDAP1, GDF2, GGNBP2, GGT7, GHRL, GIGYF2, GJA3, GLOD4, GLRX3, GNAI1, GNG11, GNG2, GNG7, GOT2, GPBAR1, GPC1, GPER1, GPIHBP1, GPR176, GPT, GPX5, GPX6, GRAMD4, GRB10, GRHL2, GRID2IP, GRIN1, GRK7, GUCY1A1, H1-0, H4C13, HACE1, HACL1, HADHA, HASPIN, HEATR3, HIGD1C, HLA-DQB2, HLA-F, HLA-G, HMGB4, HMGN1, HOXB3, HPCAL1, HPS5, HRAS, HRH1, HS3ST3A1, HS3ST3B1, HSP90AB1, HSPB7, HTR2B, HTR4, HTRA4, HVCN1, IDI2, IDO2, IDUA, IFITM5, IFRD1, IGF1R, IGFBP1, IGFBP3, IGFBPL1, IGSF21, IGSF22, IGSF9B, IKZF1, IKZF5, IL17D, IL17RA, IL26, IL27, IL38, IL6R, INAVA, INIP, INMT, INPP5E, IQCJ, IQGAP1, IQSEC1, IRF1, IRF7, IRX4, IRX6, ISM2, ITGAE, ITGB3, ITPK1, JAKMIP3, JARID2, KANK1, KANK4, KAT6A, KCNA1, KCNAB1, KCND3, KCNK5, KCNK9, KCNMB3, KCNV2, KHDC1, KHDC1L, KIAA0040, KIF21B, KIF26B, KIRREL3, KLF4, KLHL29, KLRC1, KLRC4, KLRK1, KNDC1, KRABD5, KRT4, KRT79, KRT8, KRT82, KRT84, KRT85, KRTAP10-1, KRTAP11-1, KRTCAP3, L1TD1, LAMA3, LAMA5, LAMTOR4, LARGE1, LARP6, LARS1, LCMT2, LDHD, LDLRAD3, LDLRAP1, LEPR, LETMD1, LEUTX, LHFPL3, LHFPL4, LHPP, LILRB4, LINGO4, LIPA, LITAF, LKAAEAR1, LMF1, LMNTD1, LNX1, LPIN1, LRCH4, LRRC14, LRRC24, LRRC56, LRRTM4, LTAP1, LTBP2, LY6H, LYSMD1, LYSMD4, MACROD1, MAGI1, MAGI2, MAML3, MANSC1, MAP1LC3A, MAP2K1, MAP2K3, MAP3K20, MAP4K1, MAP4K4, MAP7, MAPDA, MAPK8, MAST4, MAT1A, MATCAP2, MATR3, MBOAT7, MBP, MCCD1, MCM3AP, MCRIP2, MDFIC, MDGA2, MED26, MEGF6, MEGF9, MELTF, MEPCE, METRN, METTL1, METTL24, MFSD1, MFSD12, MGAT3, MGAT5, MICAL2, MINDY4, MMEL1, MMP11, MMP17, MMP9, MOG, MORC2, MOSMO, MPPE1, MRM1, MRM3, MRNIP, MROH7, MRPL1, MSMB, MSRA, MSX1, MTA2, MTCH1, MTERF4, MTHFS, MTRFR, MUC4, MVB12B, MYCBP2, MYO1D, MYSM1, NAA40, NAPSA, NAT2, NAT9, NAV2, NAV3, NBL1, NBPF3, NCALD, NCAM2, NCAPD2, NCBP1, NCEH1, NCOA4, NDFIP1, NEDD4, NEIL2, NEK5, NES, NET1, NFIA, NFKBIB, NGEF, NIPA1, NKX2-3, NMT1, NMUR1, NOTCH1, NOTCH4, NOXO1, NPAS2, NPAS4, NPC1, NPPC, NRBP1, NRBP2, NRROS, NSMCE1, NSMCE4A, NTN1, NTPCR, NUAK2, NUCLEOLIN, NUMA1, NUP210, NUP210L, NUP98, NUPR1, NXPH4, NYNRIN, OAT, OCLN, OGFOD2, OGG1, OOEP, OPCML, OPRL1, OR12D3, OR1A1, OR2W1, OR3A2, OR3A3, OR4N5, OR52M1, OR6B1, OR6S1, OR6T1, OR7D2, OSBPL2, OSCAR, OTUB1, P2RX3, P2RX5, P3H2, PADI1, PADI3, PAPPA, PARD3, PARL, PARVB, PASK, PATE3, PAX8, PBX1, PCGF3, PCNX2, PCP4L1, PCYOX1, PDE9A, PDGFRA, PDIA5, PDK2, PDPN, PDXK, PEBP4, PELI3, PER1, PES1, PGAP2, PGBD3, PGM1, PHACTR1, PHC2, PHLDA2, PHLDB2, PHRF1, PHYH, PI16, PIEZO1, PIGC, PIGQ, PIGU, PILRB, PINK1, PINX1, PIP4P2, PITPNM2, PKP2, PKP4, PLA2G4D, PLA2R1, PLCB2, PLCH1, PLCL1, PLCL2, PLEKHA6, PLPP3, PLPP7, PLXNC1, PNKD, PODXL, POFUT4, POLR1H, POLR2L, POM121L12, POMP, POMT2, POMZP3, POU2AF3, POU6F2, PPARGC1A, PPARGC1B, PPFIBP2, PPIF, PPM1E, PPM1G, PPP1CB, PPP1R16B, PPP1R3B, PPP1R7, PPP2R2B, PRDM13, PRDM15, PRDM16, PRDM6, PREX1, PRF1, PRH1, PRKCH, PRKCQ, PRKD2, PRKN, PRM1, PRM2, PRR15, PRR4, PRR5, PRR5L, PRX, PSG11, PSMA4, PSMB8, PSMB9, PSMD1, PSMF1, PSMG1, PSTK, PTDSS2, PTGER4, PTGFRN, PTK2B, PTPN14, PTPRN2, PTPRO, RAB11FIP1, RAB19, RAB37, RAB40B, RAC2, RALGPS1, RAPGEF1, RAPGEF4, RARRES1, RASGRP1, RASSF2, RBFOX3, RBM27, RCOR2, REXO4, RFC5, RFTN2, RGS5, RHBDL1, RHBDL3, RHOB, RHOD, RHOT2, RIBC2, RIIAD1, RILPL2, RIN3, RNASE1, RNF13, RNF20, RNF39, RNF43, RNF5, RNH1, ROBO3, ROBO4, ROM1, ROR1, RORA, RORC, ROS1, RP1L1, RPH3AL, RPP14, RPP25, RPS23, RPS6KA2, RPS9, RUNDC3A, RUNX3, RXFP2, S100A10, S100B, SACK1A, SACK1C, SACK1G, SALL1, SAMD4A, SAP25, SARDH, SBF2, SBK1, SBSN, SCAMP2, SCAND3, SCD, SCGB1D1, SCGB1D4, SCHIP1, SCNM1, SCRIB, SDK2, SEC13, SEC16B, SEMA4B, SEMA5B, SEPTIN4, SERINC5, SETD4, SETD7, SETMAR, SFSWAP, SGIP1, SH2B1, SH2D4B, SH3BP2, SH3PXD2B, SHANK2, SHE, SHISA2, SHISA3, SIGLEC15, SIK3, SIRAL2, SIRT2, SKI, SLC12A4, SLC12A5, SLC15A4, SLC16A3, SLC17A4, SLC18A1, SLC1A3, SLC25A1, SLC25A39, SLC26A8, SLC26A9, SLC27A1, SLC29A3, SLC2A9, SLC32A1, SLC35F6, SLC36A1, SLC37A1, SLC37A3, SLC38A12, SLC39A11, SLC39A14, SLC41A3, SLC45A4, SLC46A2, SLC48A1, SLC5A10, SLC6A3, SLC8A1, SLCO1B1, SLCO1C1, SLFN12, SLFN13, SLITRK5, SLX9, SMARCB1, SMARCD1, SMC1B, SMOC1, SMPD3, SMYD2, SNORC, SNPH, SNTG2, SNX17, SNX2, SNX31, SOCS5, SORCS2, SORCS3, SORD, SOX7, SP100, SP140, SP140L, SP5, SP8, SPACA7, SPG7, SPINDOC, SPIRE2, SPNS1, SPOCK2, SREBF1, SRGAP3, SRRM4, SSC4D, SSC5D, SSH1, SSTR1, ST18, ST3GAL1, ST7, STAMBP, STAT5A, STAT5B, STK10, STK25, STK39, STRN4, STX6, SULF2, SULT1A1, SULT1A2, SULT4A1, SV2B, SYCE1L, SYN3, SYNGAP1, SYNGR1, SYNGR3, TACC1, TACR2, TAFA1, TAOK3, TAP1, TAP2, TAS2R20, TAS2R42, TATDN2, TBC1D10B, TBC1D22A, TBCD, TBKBP1, TBL3, TBX21, TCAF1, TCERG1L, TCF25, TCP11L1, TDRD10, TDRKH, TEKT3, TES, TFR2, TGFBR2, TGFBR3, THSD4, TIMP2, TLCD3A, TLE1, TMA16, TMBIM1, TMC4, TMCC3, TMEM128, TMEM132B, TMEM17, TMEM253, TMEM45A, TMEM51, TMEM63B, TMEM71, TMEM80, TMPRSS4, TMPRSS5, TNFAIP8, TNFRSF10A, TNFRSF13B, TNKS2, TNRC18, TNS1, TNS3, TNXB, TOM1L2, TOMM40L, TP53INP2, TP73, TPCN2, TPK1, TPM3, TPM4, TPRN, TRAF3, TRAPPC9, TRIM10, TRIM15, TRIM26, TRIM27, TRIM29, TRIM31, TRIM40, TRIM7, TRMT61B, TSC22D4, TSEN34, TSFM, TSG101, TSNARE1, TSPAN11, TSPAN18, TSPAN2, TSPAN32, TSPAN4, TSPEAR, TSPO, TSTD2, TTI2, TTLL11, TTLL12, TUBB, TUBB8, TUFM, UBAC2, UBAP2L, UBE2E2, UBE2Q1, UBE3A, UBE4A, UCMA, ULK3, UPK3A, UPP1, UQCC3, URAD, USP10, USP40, USP47, UTF1, UTRN, VAC14, VARS1, VCAN, VENTX, VIPR2, VPS53, VPS8, VSTM5, VSX1, VWA5A, VWF, WDR1, WDR27, WDR37, WDR45B, WDR90, WFIKKN1, WFS1, WIPF3, WNK2, WNT11, WWOX, WWTR1, XKR5, YBEY, YDJC, ZACN, ZBTB1, ZBTB20, ZBTB7C, ZC2HC1A, ZC3H18, ZCWPW1, ZDHHC14, ZDHHC24, ZFHX3, ZFP2, ZFR2, ZKSCAN3, ZMAT4, ZMYND11, ZNF107, ZNF219, ZNF253, ZNF264, ZNF311, ZNF329, ZNF345, ZNF385B, ZNF415, ZNF461, ZNF506, ZNF513, ZNF525, ZNF529, ZNF577, ZNF598, ZNF682, ZNF695, ZNF70, ZNF750, ZP3, ZSCAN12, ZSCAN16, ZSCAN18, ZSCAN23, ZSCAN31, ZSCAN9
